Gene lists read by software from the paper's tables and supplementary files (Rummagene). Names were converted to human gene symbols, whatever the organism studied; row order is not kept.

Genes (6): F3, ATP5PF, F7, F5, F8, F2
Column: Supplementaryfile1.docx-1-Samples

Paper: PMC13627069
